Paper: PMC10034127 (part 11 of 19)
Gene lists read by software from the paper's tables and supplementary files (Rummagene). Names were converted to human gene symbols, whatever the organism studied; row order is not kept.

Column: mmc31.xlsx-Sheet1-Unnamed_1; mmc21.xlsx-Sheet1-Unnamed_1
Caption: those predicted to be targets of miR-671-5p, identified 95 proteins in common (Figure S9; **Table S30**)  Table S30. List of proteins significantly altered in abundance in response to miR-671-5p mimic and/or inhibitor, miRDB predicted targets of miR-671-5p, related to Figure 16Final column lists genes common to altered proteins in miR-671-5p mimic and/or inhibitor and a miRDB predicted target (p<0.05), n = 3
Genes (1600): AACS, AAMDC, AAMP, AARSD1, ABCD1, ABCD3, ABCE1, ABHD11, ABHD5, ABHD6, ABL2, ABR, ACACA, ACADM, ACADS, ACADSB, ACAP2, ACBD5, ACBD6, ACBD7, ACD, ACLY, ACO2, ACOT7, ACOX1, ACP1, ACSL1, ACSL3, ACSL4, ACTB, ACTBL2, ACTN4, ACTR2, ADAM10, ADD1, ADGRG1, ADISSP, ADK, ADO, ADPRS, AFDN, AGFG2, AGK, AGO1, AGPAT2, AGPAT3, AGR2, AHCYL1, AK4, AK6, AKAP1, AKAP17A, AKR1A1, AKR1B15, AKR7A2, AKT1, AKT1S1, AKTIP, ALAD, ALDH18A1, ALDH1L2, ALDH3A1, ALDH4A1, ALG11, ALG13, ALG8, ALKBH5, AMD1, AMFR, ANAPC13, ANAPC7, ANKFY1, ANKLE2, ANKRD28, ANKRD40, ANKRD52, ANKRD54, ANKS1A, ANP32E, ANXA1, AP1B1, AP1G1, AP1M2, AP1S3, AP2A1, AP2A2, AP2B1, AP4E1, APEH, APOO, APOOL, APPL2, AQR, ARAP1, ARB2A, ARF1, ARF4, ARF5, ARFGEF2, ARHGAP1, ARHGAP18, ARHGAP19, ARHGEF10, ARHGEF16, ARHGEF40, ARHGEF5, ARID2, ARID3A, ARID4B, ARIH2, ARK2N, ARL2BP, ARL6, ARL8B, ARMC6, ARMC9, ARMCX3, ARPIN-AP3S2, ARSB, ARV1, ARVCF, ASH2L, ASL, ASMTL, ASNSD1, ASS1, ASXL1, ATAD3A, ATE1, ATG12, ATG13, ATG16L1, ATG7, ATIC, ATL2, ATOX1, ATP11B, ATP13A2, ATP1A1, ATP2A2, ATP2C1, ATP5F1D, ATP5MJ, ATP6AP2, ATP6V1B2, ATP6V1C1, ATP6V1G1, ATP9A, ATXN2, ATXN7L3B, B3GNT2, B4GALT1, B4GALT3, BABAM2, BACE2, BAG3, BAG6, BAIAP2L1, BBS1, BCAP31, BCAT2, BCL2L13, BCL7B, BCLAF1, BCR, BDH1, BET1, BICD2, BIN1, BIRC5, BIRC6, BLOC1S2, BLTP1, BLTP3B, BLVRB, BOD1, BOLA1, BOP1, BPIFB1, BRAT1, BRD2, BRD7, BRD8, BSPRY, BUB3, BUD31, C15orf40, C17orf75, C19orf47, C1GALT1C1, C1orf174, C3orf38, C5orf15, C5orf24, C6orf120, C9orf78, CA2, CACNB3, CALY, CAMK4, CAMKK2, CAMSAP1, CAMSAP2, CAP2, CAPN1, CAPN6, CAPZA2, CARHSP1, CASD1, CASP6, CAV1, CAVIN1, CBFB, CBX1, CBX3, CCAR2, CCDC12, CCDC167, CCDC43, CCDC6, CCDC88C, CCDC91, CCM2, CCN1, CCNA2, CCNB2, CCND1, CCNDBP1, CCNH, CCNT1, CCNY, CCT2, CCT4, CCT5, CCT6A, CCT7, CD276, CD46, CD55, CDC34, CDC42EP4, CDC50A, CDC50B, CDCA2, CDCA7, CDCA8, CDH1, CDK1, CDK12, CDK16, CDK19, CDK4, CDK5, CDK7, CDR2L, CDS2, CDT1, CEBPZ, CELSR1, CEP78, CEPT1, CERCAM, CERS4, CGGBP1, CGN, CHAMP1, CHCHD3, CHD1L, CHMP1A, CHMP1B, CHMP2A, CHMP2B, CHMP3, CHP1, CHPF, CHRAC1, CHST6, CIAO2B, CIB1, CIP2A, CISD1, CISD2, CKAP2, CKAP4, CLDN7, CLIC3, CLIC6, CLN3, CLPTM1, CLPTM1L, CLPX, CLSTN1, CMBL, CMTM4, CMTR1, CNEP1R1, CNNM3, COG6, COL6A1, COL6A2, COMMD6, COMMD7, COMMD8, COMMD9, COPA, COPB2, COPE, COPS3, COPS7A, COPS7B, COQ8A, CORO7-PAM16, COX15, COX17, COX19, COX5A, COX5B, COXFA4, CPE, CPEB4, CPNE2, CPSF3, CPT1A, CRABP2, CRADD, CREB1, CRELD2, CROT, CSK, CTBS, CTDSPL, CTDSPL2, CTNNB1, CTSB, CUL1, CUL4A, CUL5, CUTA, CXorf38, CYB5R1, CYBA, CYBC1, CYP51A1, CYRIB, CYTH1, DAB2IP, DALRD3, DAPK3, DAZAP1, DBN1, DBR1, DBT, DCAF1, DCAKD, DCDC2, DCLK1, DCP1A, DCTN2, DCUN1D5, DDAH1, DDAH2, DDRGK1, DDX39A, DDX39B, DDX42, DDX43, DEK, DENND10, DENND2D, DENND6A, DERL2, DGCR2, DHCR24, DHDDS, DHRS13, DHRS7, DHTKD1, DHX33, DIABLO, DIAPH1, DIS3, DLG5, DMRTA2, DMTN, DNAJC21, DNAJC24, DNAJC5, DNTTIP1, DPH2, DPY19L1, DR1, DSG2, DSTN, DTNBP1, DTYMK, DUS2, DYNC1H1, DYNC1LI1, DYNLL2, E2F4, EAF1, EARS2, ECD, ECI1, ECI2, ECPAS, ECT2, EDC3, EDRF1, EEF1AKMT4-ECE2, EEF1D, EEF2, EFNB1, EFR3A, EHBP1L1, EHF, EI24, EIF1AD, EIF2B1, EIF2B3, EIF2B4, EIF2B5, EIF3J, EIF4A1, EIF4EBP1, EIF4ENIF1, EIF4G1, EIF4G2, EIF5A2, ELMO2, ELMO3, ELMOD2, ELOVL1, ELOVL5, EMC10, ENOPH1, ENOSF1, ENPP4, ENTR1, ENY2, EOGT, EP300, EP400, EPB41, EPHA2, EPHB2, EPM2AIP1, EPRS1, EPS8L1, ERAL1, ERCC3, ERCC6L, ERF, ERGIC2, ERGIC3, ERI1, ERLIN1, ERLIN2, ERO1B, ESCO2, ESRP1, ESYT1, ESYT2, ETF1, EWSR1, EXD2, EXO1, EXOC1, EXOC5, EXOC7, EXOC8, EXT1, EYA4, FAAH, FADS1, FAHD2A, FAM174B, FAM234A, FAM32A, FAM8A1, FANCD2, FAR1, FARP1, FASN, FASTKD1, FASTKD5, FBXL18, FBXO21, FBXO4, FBXO44, FBXO45, FCHO2, FDFT1, FEM1B, FEN1, FGFR1OP2, FHIP2A, FHIP2B, FIRRM, FKBP4, FKBP8, FLNB, FLOT1, FMNL2, FNTA, FOXO3, FSCN1, FSTL1, FUBP1, FUCA2, FUOM, FYCO1, FZD1, GAB1, GAK, GALM, GALNT7, GALT, GART, GATAD2A, GBF1, GBP1, GCA, GCFC2, GDA, GDAP1, GDE1, GET1, GET4, GFPT2, GFUS, GGA3, GGT1, GINS3, GIT1, GK5, GLDC, GLG1, GLO1, GLRX, GLT8D1, GMDS, GMEB1, GMPPA, GMPPB, GMPR, GNA13, GNAI1, GNAI2, GNAQ, GNAS, GNPDA1, GNPDA2, GNPNAT1, GOLGA4, GOLGA8N, GOLGA8O, GOLIM4, GOLPH3, GOSR1, GOSR2, GOT1, GPAA1, GPALPP1, GPAT3, GPAT4, GPD1L, GPI, GPRC5C, GPRIN1, GPSM1, GPSM2, GPX1, GRAMD1A, GRAMD4, GRB10, GRHL2, GRK2, GRK6, GSN, GSTM2, GSTM3, GSTM4, GSTT1, GTF2E2, GTF2IRD1, GTF3C1, GTF3C2, GTF3C3, GTPBP3, GUK1, GYG1, H1-3, HABP4, HACD2, HACD3, HACE1, HACL1, HADHB, HAGH, HAUS2, HCFC1, HCFC2, HDLBP, HEATR5A, HEATR5B, HEBP1, HECTD3, HECTD4, HELLS, HELZ, HEMK2, HEXD, HGD, HGS, HINT3, HIP1R, HK1, HLTF, HNRNPDL, HOXA7, HOXD9, HPF1, HS1BP3, HS2ST1, HS6ST1, HSD17B10, HSD17B11, HSD17B12, HSD17B8, HSP90AA1, HSPA8, HSPD1, HTT, HYOU1, IBTK, IDH2, IDH3A, IFIT3, IFT56, IFT57, IFT88, IGLL5, IKBKB, IL1RAP, IMMT, IMPACT, INF2, INO80, INPP1, INTS7, IPO11, IQCJ-SCHIP1, IRAK4, IRGQ, ISOC1, ISYNA1, ITFG1, ITGB3, ITGB4, ITPKA, ITPR2, ITPR3, ITPRID2, JAG2, JAGN1, JMY, KAT2B, KAT8, KATNB1, KCTD10, KCTD18, KDELR1, KDM1B, KDM3B, KDM4A, KIAA0930, KIF11, KIF1B, KIF1C, KIF2C, KIF3B, KIF5B, KLC2, KLC3, KLF16, KLHL26, KMT2B, KNSTRN, KPNA6, KRI1, KRT16, KRT6B, KRTCAP2, KYAT3, L3HYPDH, L3MBTL3, LAD1, LAMB1, LAMB3, LANCL1, LARP1B, LARS1, LASP1, LCMT1, LENG8, LETM1, LIAT1, LIMA1, LIMCH1, LIMD2, LIN37, LIN52, LIN9, LLGL2, LMAN2L, LMBR1, LMNB2, LPCAT4, LPIN2, LRATD2, LRBA, LRMDA, LRRC1, LRRC20, LRRC8E, LRSAM1, LRWD1, LSM14B, LSM7, LTAP1, LTBP4, LXN, LYRM2, LZIC, M6PR, MAD1L1, MAGED1, MALT1, MAN1B1, MAOB, MAP1LC3A, MAP1S, MAP2, MAP2K3, MAP3K6, MAP3K7, MAP4K4, MAP4K5, MAP7D1, MAP7D3, MAPK1, MAPK8, MAPK9, MAPKAPK3, MARK3, MARVELD2, MAVS, MAX, MBTD1, MCM7, MDH1, MDN1, ME1, ME2, MED1, MED15, MED17, MED18, MED20, MED24, METAP1D, METTL15, METTL26, METTL2B, MEX3D, MFAP1, MFGE8, MGA, MGAT1, MGRN1, MGST2, MGST3, MICAL2, MICALL1, MIF4GD, MIGA1, MINK1, MIOS, MIPEP, MITD1, MMAA, MMACHC, MMADHC, MMP14, MNS1, MOCS1, MOCS2, MOGS, MOSPD2, MOXD1, MPP7, MPZL1, MRGBP, MRI1, MRM2, MRPL1, MRPL12, MRPL16, MRPL32, MRPL33, MRPS34, MRTO4, MSI1, MT-ND2, MTA2, MTFR2, MTHFD2, MTHFS, MTMR1, MTMR3, MTMR6, MTOR, MVB12A, MYG1, MYO1B, MYO5A, MYO5B, MYO5C, MYO6, MZT1, NAA10, NAA15, NAA20, NAGLU, NAGPA, NAMPT, NAPA, NAPG, NARF, NAV2, NAXD, NCAPH, NCDN, NCK2, NCKAP1, NDE1, NDST1, NDUFA13, NDUFA3, NDUFA5, NDUFA7, NDUFA9, NDUFAF8, NDUFB11, NDUFB6, NDUFB8, NDUFS1, NDUFS2, NDUFS6, NDUFS7, NECAP1, NECTIN2, NEDD1, NEDD4L, NEDD9, NEK7, NENF, NES, NFATC2IP, NFIA, NFIC, NFKB2, NGLY1, NGRN, NHERF1, NHLRC3, NHP2, NHSL1, NHSL3, NIPBL, NKIRAS1, NME1-NME2, NMRAL1, NOL12, NOL9, NOP10, NOTCH2, NOTCH3, NPM1, NR2C2AP, NR3C1, NRAS, NRBP1, NRDE2, NSD3, NT5C3A, NT5DC2, NT5DC3, NTHL1, NUBP2, NUCLEOLIN, NUDT11, NUDT14, NUF2, NUP210, NUP50, NUP58, NUP88, NUS1, NUTF2, NVL, OCRL, ODC1, ODR4, OGA, OGDHL, OGFOD3, ORC2, ORC6, OSBP, OSBP2, OSBPL11, OSTM1, OTUB1, OTUD3, OTUD4, OTUD5, OTUD7B, OXA1L, P3H2, PAAF1, PABIR1, PACS1, PACSIN1, PAK1IP1, PANK2, PAPOLG, PAPSS2, PAQR3, PAXBP1, PAXX, PCBP1, PCCA, PCDH9, PCID2, PCIF1, PCNA, PCNT, PCYOX1, PCYOX1L, PDCD2L, PDCD6, PDLIM5, PDLIM7, PDP1, PDPK1, PDXDC1, PDXK, PELI2, PEX14, PEX3, PFDN2, PFDN5, PFKL, PFKM, PFKP, PGAP6, PGGT1B, PHC2, PHC3, PHF10, PHLDA2, PHLDB1, PI4K2A, PIEZO1, PIGM, PIGS, PIGW, PIK3CA, PIMREG, PISD, PKN1, PKP2, PKP3, PLBD2, PLCB1, PLCB3, PLCB4, PLCD1, PLCD3, PLCG1, PLCG2, PLLP, PLOD3, PLPP2, PLS1, PLSCR3, PLXNB2, PML, PMM1, PMM2, PMPCB, PNKD, PNMA8A, PNP, POFUT2, POGLUT2, POLD2, POLDIP2, POLDIP3, POLE, POLE2, POLE3, POLE4, POLK, POLR1C, POLR2H, POLR3C, POLRMT, POM121, POMGNT2, POMK, POP4, POP5, PPAT, PPCS, PPDPF, PPIH, PPM1H, PPP1R14B, PPP1R14C, PPP1R18, PPP1R1B, PPP1R21, PPP1R3D, PPP2CB, PPP2R5B, PPP2R5D, PPP5C, PPP6R1, PPP6R2, PPT1, PPWD1, PQBP1, PRDX4, PREP, PRIM1, PRKAA1, PRKAB1, PRKACA, PRKCH, PRPF6, PRR11, PRRC2B, PRXL2B, PSMC2, PSMD12, PSMD2, PSMD3, PSME3IP1, PSME4, PTBP2, PTDSS2, PTK2, PTMA, PTMS, PTPA, PTPN1, PTPN23, PTPN9, PTPRF, PTPRJ, PTRH1, PUM1, PWWP2A, PYCR1, PYCR2, PYCR3, PYGB, PYGL, PYURF, QPRT, QRSL1, RAB11B, RAB11FIP4, RAB12, RAB13, RAB14, RAB18, RAB25, RAB32, RAB34, RAB3A, RAB3B, RAB43, RAB4B, RAB5A, RAB5B, RAB8A, RABGAP1, RABGGTA, RABGGTB, RAC1, RAD18, RAD21, RAE1, RALA, RALB, RAMP1, RANGAP1, RAP1GAP, RAP1GDS1, RAP2B, RAP2C, RASA3, RASAL2, RAVER2, RBBP6, RBBP8NL, RBCK1, RBM15, RBM27, RBMS2, RBMS3, RDH11, REEP4, RELCH, RER1, RETREG2, RETREG3, RFC2, RFC4, RFC5, RFK, RFX1, RGS19, RHEB, RHOD, RHPN2, RIGI, RLIG1, RMDN2, RMDN3, RMI1, RNF141, RNF170, RNF187, RNF213, RNGTT, RNPEP, ROBO1, ROMO1, RPA3, RPAP1, RPAP3, RPL22L1, RPL23, RPL30, RPL36AL, RPL38, RPL8, RPLP0, RPLP2, RPRD1B, RPS15A, RPS19BP1, RPS2, RPS6KA1, RPS6KA5, RPS7, RRBP1, RRM1, RRM2B, RRP1B, RSF1, RSPRY1, RSU1, RTN1, RUFY1, RXRB, S100A13, SACK1G, SACM1L, SAFB, SALL2, SAR1A, SARAF, SARS1, SBDS, SCAMP1, SCAP, SCFD1, SCNN1A, SCOC, SCRN2, SCYL2, SDAD1, SDF4, SDHAF4, SDSL, SEC16A, SEC23B, SEC24C, SEC62, SEH1L, SEL1L3, SELENOH, SELENOO, SEMA3B, SEMA4D, SEPTIN7, SERF2, SERINC3, SESN2, SF3A3, SF3B3, SFN, SFXN4, SGMS2, SH2B1, SH3BGRL2, SH3BP5L, SH3GLB2, SH3PXD2B, SHCBP1, SHMT2, SHROOM4, SHTN1, SIN3A, SIN3B, SIX5, SKP2, SLBP, SLC12A4, SLC12A7, SLC1A5, SLC25A1, SLC25A11, SLC25A15, SLC25A41, SLC27A1, SLC27A2, SLC27A6, SLC30A7, SLC30A9, SLC31A1, SLC35A4, SLC35D1, SLC35E1, SLC35F2, SLC38A1, SLC38A3, SLC44A1, SLC44A2, SLC4A1AP, SLC4A2, SLC67A1, SLC7A5, SLC7A6OS, SLFN5, SLITRK5, SLMAP, SLX9, SMAD1, SMARCA5, SMARCB1, SMARCC2, SMARCD2, SMARCE1, SMG6, SMIM13, SMNDC1, SMOC2, SMPD4, SMPDL3A, SMYD5, SNRNP27, SNRPD1, SNX1, SNX21, SNX24, SNX29, SOX4, SPAST, SPATS2, SPCS2, SPDL1, SPG7, SPHK2, SPINT1, SPOUT1, SPPL3, SPRYD4, SPRYD7, SPTBN4, SPTLC2, SPTY2D1, SRBD1, SRCAP, SRFBP1, SRM, SRP68, SRRM2, SS18L1, SSB, SSBP1, SSBP3, SSNA1, SSR1, ST7, STAG2, STAM, STAM2, STAP2, STAT1, STAT2, STAT3, STAT5B, STEEP1, STIP1, STK17B, STRIP1, STRN4, STX2, STX5, STX7, STX8, STXBP2, STXBP3, STXBP6, SUCLG1, SUCLG2, SUCO, SUGP2, SUMO3, SUN2, SUOX, SYNGR2, SYNJ1, SYPL1, TAF10, TAF6, TAGLN3, TAMM41, TANC1, TATDN1, TBC1D10B, TBC1D13, TBC1D22B, TBC1D2B, TBC1D5, TBC1D9B, TBCA, TBCD, TBCE, TBL2, TBL3, TCF12, TCP1, TDG, TDRD3, TENT4B, TEPSIN, TERF1, TEX264, TEX30, TFDP2, TFRC, TGOLN2, TGS1, THAP11, THBS1, THOC2, THUMPD1, TIA1, TIMM10B, TIMM17B, TIMM23, TIMM50, TIMMDC1, TIMP2, TIPRL, TJP2, TJP3, TK1, TLCD3A, TLCD4, TLE3, TLN1, TM9SF4, TMA16, TMC4, TMCC1, TMED10, TMED7, TMEM102, TMEM106C, TMEM115, TMEM147, TMEM165, TMEM214, TMEM39A, TMEM41B, TMEM68, TMEM87B, TMEM9B, TMT1A, TMTC3, TMX2, TMX3, TMX4, TNFRSF12A, TOLLIP, TOM1L1, TOM1L2, TOMM34, TOP2B, TOR3A, TOX4, TP53I11, TPM1, TPMT, TPR, TPX2, TRABD, TRAF7, TRAPPC2L, TRAPPC4, TRAPPC5, TRAPPC6B, TRAPPC9, TRIM16, TRIM28, TRIP4, TRIR, TRMT10A, TRMT10C, TRMT112, TRMT2A, TRMT61A, TRRAP, TSC1, TSC2, TSC22D2, TSC22D4, TSLIG2, TSPAN15, TTC12, TTC19, TTC28, TTC39A, TTC5, TTF2, TTI1, TTL, TTLL12, TUBA1A, TUBB2B, TUBGCP5, TUFM, TUFT1, TVP23B, TWF2, TXLNA, TXN2, TXNDC15, TXNDC16, TXNL1, TXNL4B, TYMS, TYRO3, TYW1, UAP1L1, UBA3, UBAC1, UBAP1, UBASH3B, UBE2B, UBE2D2, UBE2F, UBE2G2, UBE2H, UBE2J2, UBE2Q1, UBE3A, UBE3B, UBFD1, UBR2, UBR4, UBR7, UBXN2B, UBXN4, UBXN6, UBXN7, UCKL1, UEVLD, UGDH, UGGT2, UNC119, UNC45A, UPF1, UPF2, UPRT, UQCC6, UQCRB, UQCRC2, URB2, USF1, USP22, USP30, USP39, USP4, USP46, USP5, USP54, UTP11, VAC14, VANGL1, VBP1, VCPIP1, VKORC1, VPS13A, VPS16, VPS26A, VPS29, VPS35, VPS37A, VPS45, VPS4A, VPS50, VPS52, VRK1, VTI1A, VWA5A, WASHC3, WBP4, WDFY3, WDHD1, WDR33, WDR37, WDR4, WDR44, WDR45, WDR55, WDR59, WDR6, WDR73, WDR77, WDR82, WDR89, WFDC2, WFS1, WIPF1, WIPI2, WNK1, WNK3, WRNIP1, WWC2, WWP2, XPO4, XPO7, XPR1, XRN1, XTBD1, XXYLT1, XYLB, YEATS4, YES1, YIPF4, YPEL5, YTHDC1, YWHAG, YY1AP1, ZBTB34, ZBTB40, ZC3H11A, ZC3H13, ZC3H14, ZCCHC3, ZDHHC3, ZFP91, ZFYVE19, ZFYVE26, ZMAT2, ZNF185, ZNF384, ZNF414, ZNF451, ZNF592, ZNF598, ZNF618, ZNF621, ZNF622, ZNF706, ZNF830, ZNHIT3, ZNHIT6, ZNRF2, ZWILCH

Column: mmc31.xlsx-Sheet1-Unnamed_7; mmc21.xlsx-Sheet1-Unnamed_7
Genes (611): AAK1, ABHD11, ABHD14A-ACY1, ABHD2, ABLIM3, ACBD6, ACO2, ACTR2, ACVR2A, ACVR2B, ACVRL1, ACY1, ADAM11, ADAM19, ADAM23, ADAMTS15, ADARB2, ADCK2, ADCY1, ADCY5, ADISSP, ADO, ADPRS, AGK, ALG11, ANKFY1, ANKH, ANKRD46, ANKRD52, ANKS1A, ANKS1B, ANKS6, AP1G1, AP1M2, APC, AQP6, ARHGAP40, ARHGEF38, ARMC8, ARRB1, ASB11, ASCL1, ATAD2B, ATOX1, ATP11B, ATP1A2, ATP23, ATP2A3, ATP6V0A1, ATP8B4, ATXN3, ATXN7L1, BACE1, BCAP31, BCAS3, BCR, BLTP3A, BMP8B, BMPR2, BRD3, BTBD9, BTG4, C11orf24, C11orf58, C11orf68, C14orf132, C14orf180, C16orf89, C1QA, C1QTNF8, C1orf21, C2orf76, C5orf47, C8orf58, C9orf78, CA7, CACNA1C, CACNG1, CACNG2, CALN1, CAMKK2, CAPN15, CAPN3, CAPN5, CASTOR1, CBLN3, CBS, CBX4, CBX7, CCDC141, CCDC167, CCDC6, CCDC86, CCKBR, CCNT1, CD209, CD22, CD300LF, CD47, CDCA7L, CDH11, CDH23, CDIN1, CDK2AP2, CDK6, CDK8, CDR2L, CDS1, CELF1, CELF5, CELSR3, CEP41, CERS3, CFL2, CFTR, CHAF1B, CHCHD2, CHMP1A, CHST12, CHST6, CHST9, CILK1, CLCN5, CNNM3, CNTLN, CORO1C, CPLX3, CPNE2, CRAMP1, CREG1, CRHR2, CRISPLD2, CROCC, CRTC3, CSGALNACT1, CSMD2, CSNK1D, CSNK1G3, CSNK2A2, CSRNP3, CTNNBIP1, CUL3, CXCL14, CXCL9, CXorf38, CYB5D1, CYFIP2, CYP11B2, DACT2, DAPK3, DBNL, DCAF17, DDX39B, DENND2D, DGKI, DHCR24, DIP2C, DMAC2, DNAJB5, DOCK3, DSTN, DVL3, DYNC1LI2, E2F2, EDEM3, EDN1, EGFR, EHD3, EIF2B1, EIF4EBP2, EIF5B, EMB, EMC10, EP400, EPHA6, EPHB2, EPPIN, ESYT2, ETV3, EVC, EXD1, FADS1, FAM110B, FAM168A, FAM219A, FAM237A, FAT4, FATE1, FBXL22, FBXO36, FBXW2, FCGR2A, FGD6, FGFR2, FKBP6, FNDC5, FOXP1, FOXP2, FRMD1, FRMD6, FTSJ1, GABBR2, GALNT10, GANC, GATA2, GBP4, GGT7, GID4, GOLGA7B, GOLIM4, GOLPH3L, GPALPP1, GPAM, GPATCH2L, GPC6, GPM6A, GPM6B, GPR107, GPR68, GRB2, GREB1, GRK3, GSTM5, HAAO, HAP1, HAPLN3, HAPSTR1, HDAC1, HDAC5, HEATR5B, HEG1, HELQ, HEXA, HIGD1A, HIPK1, HIVEP3, HLA-DRB1, HLA-DRB5, HMBOX1, HMGA1, HMGXB3, HMOX2, HNMT, HNRNPUL1, HP1BP3, HPCA, HPS4, HPS5, HS6ST1, HS6ST3, HSF4, HTR3E, HYOU1, ICAM4, IFIT1, IFITM10, IFNAR1, IL17RB, ING5, INSYN1, IQSEC3, ITIH4, ITK, JADE1, KCNA6, KCNA7, KCNH4, KCNJ10, KCNK9, KCNMA1, KCNN3, KCTD15, KDM5A, KIAA1549, KIF1B, KIT, KLF6, KLHDC10, KLHL21, KMT5B, KRAS, KRT38, KRT9, KSR2, LAMP2, LDB2, LEP, LGALS3BP, LGALSL, LIN9, LPP, LRRC19, LRRC27, LRRC59, LRRK2, LRRN1, LYZL6, MAB21L3, MACC1, MAGI3, MAML2, MAP3K19, MAP6, MAPRE1, MARK1, MAT1A, MAU2, MBD2, MBL2, MBOAT7, MBTD1, MDM4, MECP2, MEOX2, MERTK, MFAP3L, MICAL2, MICOS10-NBL1, MIP, MMP24, MOBP, MPEG1, MPPED2, MRGPRX2, MRPS16, MRTFB, MSI2, MTHFR, MTHFS, MTOR, MTRR, MXD3, MYBBP1A, MYCBP, MYOM3, MYRIP, NACC1, NACC2, NBL1, NDUFB5, NECTIN1, NEO1, NFIA, NFKB1, NFYA, NIBAN1, NIN, NLRC3, NMRAL1, NRM, NTNG1, NUCB1, NUMB, NUP50, ONECUT2, OPRM1, OTOF, OTUD4, P3R3URF-PIK3R3, PACSIN1, PALM3, PAPLN, PARM1, PASD1, PAX5, PCBP4, PCDH19, PCDH20, PDK3, PDLIM5, PDPK1, PDZK1IP1, PEG10, PELI2, PHYHIPL, PI4K2A, PIGZ, PIK3CB, PIK3IP1, PIK3R3, PIP4K2C, PLA2G15, PLEKHM3, PLXNA1, PLXNA2, PLXNB1, POLE4, POU2F1, PPCDC, PPP1R16B, PPP2R5C, PPP4R3B, PRC1, PREX1, PREX2, PRKAA1, PRMT9, PRND, PRR5L, PRX, PSMB2, PSMD11, PTAFR, PTAR1, PTCHD1, PTGR3, PTP4A1, PTPN20, PTPRD, PTPRJ, PTPRO, PTPRT, PYGO1, RAB12, RAB18, RAB32, RAB6B, RABGAP1L, RAD18, RAD51B, RAG1, RALGAPA1, RANBP6, RAP1GAP2, RASL10B, RBFOX2, RBM41, RBM44, RBMS3, RCC2, RCSD1, RECQL, RELL1, RELT, RFC1, RGS7BP, RHD, RHOBTB1, RLF, RLIM, RNF114, RNF185, RNF212B, RNF38, RORA, RPP30, RPRD1B, RPS6KA2, RSAD1, RTN3, RTN4, SACK1F, SACM1L, SAMD12, SAMD5, SASH3, SATB2, SBNO1, SCARA5, SCIMP, SCMH1, SCN5A, SDR39U1, SELENOP, SELP, SEMA3C, SEPSECS, SEPTIN3, SETD7, SETDB2, SGK2, SH3TC2, SHE, SHISA4, SHISA5, SHISA9, SHPRH, SIAH2, SLC12A5, SLC1A2, SLC25A15, SLC25A23, SLC30A6, SLC35E4, SLC45A3, SLC45A4, SLC4A1AP, SLC6A11, SLC6A16, SLC6A8, SLC8A2, SLIT3, SMAD3, SMARCC2, SMC1A, SMCO3, SMG5, SMIM2, SMR3B, SNAPC3, SNX1, SOCS7, SORBS2, SORT1, SPATA31H1, SPOCK1, SPPL3, SPR, SPTB, SPTBN1, SPTBN2, SSBP1, SSR1, ST20-MTHFS, ST8SIA5, STEAP2, STPG1, STRN4, STYX, SYNGR3, SYNPR, SYPL2, SYT7, SYT9, TAF8, TAPT1, TBC1D13, TBC1D24, TBC1D8, TBL2, TCAF2, TCF12, TET3, TFRC, TGOLN2, THBS1, THNSL2, THSD4, TIPARP, TIPE2, TIRAP, TK2, TLCD3B, TLK1, TMEM127, TMEM151A, TNFAIP1, TNFRSF1B, TNRC6B, TP53I11, TRAM2, TRAPPC14, TRIM14, TRIM21, TRIM22, TRIM47, TRIM67, TRIM9, TRUB1, TSPAN11, TSPAN9, TSPYL5, TTC28, TTL, TTPA, UBE2D4, UBQLNL, UBR4, UBR7, UNC5B, UPF2, UQCR10, USP36, USP46, USPL1, VAMP2, VPS26A, VPS45, VPS52, VSNL1, WASHC1, WDR41, WDR82, WFDC6, WIPF2, WNT3, WNT8B, WWC1, XDH, XKR5, YWHAZ, ZBTB22, ZCCHC2, ZDHHC3, ZFAND4, ZIM2, ZMAT3, ZNF2, ZNF281, ZNF318, ZNF366, ZNF426, ZNF445, ZNF627, ZNF704, ZNF740, ZNF749, ZNF764, ZNF805, ZNF81, ZNF853

Column: mmc31.xlsx-Sheet1-Unnamed_9
Genes (95): ABHD11, ACBD6, ACO2, ACTR2, ADISSP, ADO, AGK, ALG11, ANKFY1, ANKRD52, ANKS1A, AP1G1, AP1M2, ATOX1, ATP11B, BCAP31, BCR, C9orf78, CAMKK2, CCDC167, CCDC6, CCNT1, CDR2L, CHMP1A, CHST6, CNNM3, CPNE2, CXorf38, DAPK3, DDX39B, DENND2D, DHCR24, DSTN, EIF2B1, EMC10, EP400, EPHB2, ESYT2, FADS1, GOLIM4, GPALPP1, HEATR5B, HS6ST1, HYOU1, KIF1B, LIN9, MBTD1, MICAL2, MTHFS, MTOR, NFIA, NMRAL1, NUP50, OTUD4, PACSIN1, PDLIM5, PDPK1, PELI2, PI4K2A, POLE4, PRKAA1, PTPRJ, RAB12, RAB18, RAB32, RAD18, RBMS3, RPRD1B, SACM1L, SLC25A15, SLC4A1AP, SMARCC2, SNX1, SPPL3, SSBP1, SSR1, STRN4, TBC1D13, TBL2, TCF12, TFRC, TGOLN2, THBS1, TP53I11, TTC28, TTL, UBR4, UBR7, UPF2, USP46, VPS26A, VPS45, VPS52, WDR82, ZDHHC3

Column: mmc14.xlsx-Sheet1-Unnamed_8; mmc24.xlsx-Sheet1-Unnamed_14
Caption: endometrial epithelial cells following treatment with both mimic and inhibitor of mir-340-5p (Figure 9; **Table S13**)  Table S13. List of proteins significantly altered in abundance in response to miR-340-5p mimic, inhibitor, both (p<0.05), n = 3, related to Figure 9
Genes (359): AAK1, AASDHPPT, ABCB7, ABCC5, ACTN1, ACTR1B, ACYP1, ADH5, AIP, AKR1B1, AKR1C2, ANKHD1, ANKRD54, AP1M1, APRT, ARF1, ARID4B, ARL14EP, ARL16, ARL8A, ARPIN-AP3S2, ARV1, ATG3, ATP2A2, ATP5PF, AZI2, B3GLCT, BAG3, BAG4, BIRC5, BLTP3B, BORCS8, CAMK1D, CARD19, CASD1, CASP10, CCNA2, CCNE1, CD82, CDC26, CDIPT, CDK1, CENPX, CHCHD1, CHCHD4, CIAO2A, CLPB, CNPY3, COL4A1, COPB1, COX4I1, CROCC, CSNK2A2, CSTA, CTBP2, CTTNBP2, DAG1, DDB1, DENND4C, DHFR, DMAP1, DNAH10, DNAJC2, DOCK11, DTD1, DUS1L, DUS2, DYNLRB1, EDEM2, EDRF1, EIF3G, EIF3L, EIF3M, EIF6, ELMOD2, ELP1, ELP2, EMC10, ENGASE, ENSA, ERC2, ERG28, ERGIC2, ERI1, EXOSC9, FADS2, FAR1, FAU, FBXO4, FBXO9, FDFT1, FLVCR1, FXR1, GABPB1, GALK1, GATAD2A, GATB, GFM2, GFUS, GK, GNAQ, GOLT1B, GOSR1, GPAT3, GPBP1, GPS1, GRAMD2B, GTF3C3, GTPBP10, GTPBP3, H2BC12, HACL2, HCLS1, HERC4, HEXD, HLTF, HMG20A, HOXD9, HRAS, HSCB, HSD17B12, HTATIP2, IBA57, IBTK, IDH3B, ING4, INPP4A, INTS14, INTS6L, ITGB4, JADE3, KANK1, KBTBD7, KMT2A, KRR1, KRT14, KRT16, KRT17, KRT6A, LAMA1, LENG8, LMO7, LRRC8E, LRSAM1, LSG1, MAN2B2, MAP7D1, MAPRE2, MARCHF6, MAT2A, MBD1, MBD3, METTL18, MGST2, MOCS2, MORC3, MRPL1, MRPL12, MRPL23, MRPS14, MRPS18A, MSI2, MT-ND5, MTA2, MTO1, MUL1, MYL6B, MYL9, NAA15, NAT10, NBAS, NCOR1, NEDD4, NIBAN1, NIPBL, NISCH, NME6, NOP10, NOSIP, NSF, NUDT18, NUP107, NUP210, NUTF2, NVL, OGFRL1, OGT, ORAI1, OTUB1, OTULINL, PABIR1, PACC1, PANK3, PAPSS2, PCM1, PDE6D, PDIA4, PDP1, PEDS1, PFKP, PGM2, PIP4K2C, PKP3, PLEKHF2, PLPP1, PLS1, PLXDC2, PLXNB2, PNPLA2, POLD3, POLE, POLR2D, POM121, PPM1H, PPP2CB, PPP6R2, PRKCH, PRMT1, PRMT7, PRODH, PROSER2, PRXL2B, PSMD10, PTER, PTK2, PTPA, PTPN11, PWWP2A, PYCR3, RAB13, RAB29, RAB34, RABGAP1L, RAF1, RALGAPB, RAPGEF2, RBCK1, RBM23, RBM27, RBPJ, RC3H1, RGPD8, RIC8A, RMDN1, RMDN2, RNF115, RNF14, RPL10, RPL36AL, RPL38, RPP30, RPS29, RPS6KA3, RUFY1, SACK1D, SARS1, SARS2, SCRN2, SCRN3, SDR39U1, SEC22B, SEC63, SENP7, SEPHS1, SEPTIN7, SFXN3, SFXN4, SFXN5, SGO1, SIGMAR1, SLC12A9, SLC25A10, SLC25A20, SLC35E1, SLC35F2, SLC4A7, SLC7A11, SLC7A6, SMARCA1, SMARCE1, SMIM8, SNRPA1, SNRPD1, SNW1, SNX5, SPCS1, SPTY2D1, SRC, SRFBP1, SRM, SRP19, SRXN1, SSX2IP, STAG1, STK24, STYX, SUPT7L, TADA2B, TBC1D22B, TBL3, TEDC2, TET2, TEX10, TFB1M, TGFB2, TGFBR2, THADA, TIFA, TIMMDC1, TMEM167A, TMEM267, TNK1, TNS3, TOP3A, TOPBP1, TRIM27, TRIM33, TRMT61A, TRRAP, TSC22D2, TSLIG3B, TSPAN2, TSPYL1, TSR3, TTC9, TUBB6, UBAC1, UBAP2, UBE2D4, UBN2, UBQLN1, UBR4, UCKL1, UFL1, UGGT2, UPF3B, USP15, UTP14A, UTY, VAMP8, VPS29, VPS33A, VPS33B, VWA3B, WHAMM, WRAP73, XPNPEP3, XPO5, XPR1, XRCC4, YKT6, YWHAE, ZBTB44, ZFP28, ZFPL1, ZNF12, ZNF280D, ZNF451, ZNF579

Column: mmc14.xlsx-Sheet1-Unnamed_14
Genes (66): ACYP1, ADH5, ARF1, ATG3, CD82, DDB1, DMAP1, DUS2, EDRF1, EIF3M, ERC2, ERGIC2, ERI1, FADS2, FAR1, FBXO4, FDFT1, GABPB1, GFUS, GNAQ, GOSR1, HACL2, HEXD, HLTF, HSD17B12, HTATIP2, INTS14, ITGB4, MRPL12, MT-ND5, NAA15, NAT10, NEDD4, NUDT18, NUP107, NUP210, NVL, ORAI1, PANK3, PAPSS2, PLXNB2, POLD3, POLE, PPP6R2, PRODH, PROSER2, PTER, PWWP2A, RAB13, RAB34, RIC8A, SACK1D, SCRN2, SCRN3, SFXN3, SLC35E1, SLC7A11, SMARCA1, SNW1, STYX, TET2, TNS3, TSPYL1, USP15, UTP14A, XPO5

Column: mmc24.xlsx-Sheet1-Unnamed_8
Caption: contrast, inhibition of mir-340-5p changed expression of 376 proteins (p < 0.05; Figure S2; **Table S23**)  Table S23. List of proteins significantly altered in abundance in response to non-targeting inhibitor and miR-340-5p inhibitor, related to Figure 9Final column lists proteins solely altered by miR-340-5p inhibitor once off target effects are removed (p<0.05), n = 3
Genes (394): AAK1, AAR2, AASDHPPT, ABCB7, ABCC5, ACLY, ACTN1, ACTR1B, ACYP1, ADH5, AIP, AKR1B1, AKR1C2, ALDH1L2, ANAPC16, ANKHD1, ANKRD54, AP1M1, APRT, ARF1, ARFGAP2, ARID4B, ARL14EP, ARL16, ARL8A, ARPIN-AP3S2, ARV1, ATAD3B, ATG3, ATP2A2, ATP5PF, AZI2, B3GLCT, BAG3, BAG4, BBS7, BIRC5, BLTP3B, BORCS8, C12orf57, CAMK1D, CARD19, CASD1, CASP10, CCNA2, CCNE1, CD82, CDC26, CDIPT, CDK1, CENPX, CHCHD1, CHCHD4, CIAO2A, CLPB, CNPY3, COL18A1, COL4A1, COPB1, COX4I1, CROCC, CSNK2A2, CSTA, CTBP2, CTTNBP2, DAG1, DDB1, DENND4C, DHFR, DHRS2, DMAP1, DNAH10, DNAJC2, DOCK11, DPYSL4, DTD1, DUS1L, DUS2, DYNLRB1, EDEM2, EDRF1, EIF3G, EIF3L, EIF3M, EIF4A2, EIF6, ELMOD2, ELP1, ELP2, EMC10, ENGASE, ENSA, EPB41L4B, ERC2, ERG28, ERGIC2, ERI1, EXOSC9, FADS2, FAR1, FAU, FBXO4, FBXO9, FDFT1, FLVCR1, FXR1, G6PD, GABPB1, GALK1, GATAD2A, GATB, GFM2, GFUS, GK, GNAQ, GOLT1B, GOSR1, GPAT3, GPBP1, GPS1, GRAMD2B, GTF3C3, GTPBP10, GTPBP3, H2BC12, HACL2, HCLS1, HERC4, HEXD, HLTF, HMG20A, HOXD9, HRAS, HSCB, HSD17B12, HTATIP2, IBA57, IBTK, IDH3B, IFIT3, ING4, INPP4A, INTS14, INTS6L, ISG15, ITGB4, JADE3, KANK1, KBTBD7, KCTD3, KMT2A, KPNA2, KRR1, KRT14, KRT16, KRT17, KRT6A, LAMA1, LENG8, LMAN2, LMO7, LRRC8E, LRSAM1, LSG1, MAN2B2, MAP7D1, MAPRE2, MARCHF6, MAT2A, MBD1, MBD3, METTL18, MGST2, MOCS2, MORC3, MRPL1, MRPL12, MRPL23, MRPS14, MRPS18A, MSI2, MT-ND5, MTA2, MTHFD1L, MTO1, MUL1, MYL6B, MYL9, NAA10, NAA15, NAT10, NBAS, NCOR1, NEDD4, NIBAN1, NIPBL, NISCH, NME6, NOP10, NOSIP, NSF, NUDT18, NUP107, NUP210, NUTF2, NVL, OGFRL1, OGT, ORAI1, OTUB1, OTULINL, PABIR1, PACC1, PANK3, PAPSS2, PCM1, PDE6D, PDIA4, PDK1, PDP1, PEDS1, PFKP, PGM2, PHLDB3, PIP4K2C, PKP3, PLEKHF2, PLPP1, PLS1, PLXDC2, PLXNB2, PNPLA2, POLD3, POLE, POLR2D, POM121, PPM1H, PPP2CB, PPP6R2, PRKCH, PRMT1, PRMT7, PRODH, PROSER2, PRXL2B, PSMD10, PTER, PTK2, PTPA, PTPN11, PWWP2A, PYCR3, RAB13, RAB18, RAB29, RAB34, RABGAP1L, RAF1, RALGAPB, RAPGEF2, RBCK1, RBM23, RBM27, RBPJ, RC3H1, RCC1L, RGPD8, RIC8A, RMDN1, RMDN2, RNF115, RNF14, RPL10, RPL36AL, RPL38, RPP30, RPS29, RPS6KA3, RSF1, RUFY1, SACK1D, SARS1, SARS2, SCD5, SCRN2, SCRN3, SDR39U1, SEC22B, SEC63, SENP7, SEPHS1, SEPTIN7, SFXN3, SFXN4, SFXN5, SGO1, SIGMAR1, SKA1, SKIC3, SLC12A9, SLC25A10, SLC25A20, SLC35E1, SLC35F2, SLC4A7, SLC7A11, SLC7A6, SMARCA1, SMARCE1, SMIM8, SNRPA1, SNRPD1, SNW1, SNX5, SPCS1, SPTY2D1, SRC, SRFBP1, SRM, SRP19, SRXN1, SSX2IP, STAG1, STK24, STYX, SUPT5H, SUPT7L, TADA2B, TBC1D22B, TBL3, TEDC2, TET2, TEX10, TFB1M, TGFB2, TGFBR2, THADA, TIFA, TIMMDC1, TMEM167A, TMEM267, TMPO, TNK1, TNS3, TOP3A, TOPBP1, TRIM27, TRIM33, TRMT61A, TRMU, TRRAP, TSC22D2, TSLIG3B, TSPAN2, TSPYL1, TSR3, TTC9, TUBB6, TXNL1, UBAC1, UBAP2, UBE2D4, UBN2, UBQLN1, UBR4, UCKL1, UFL1, UGGT2, UPF3B, USP15, UTP14A, UTY, VAMP8, VPS29, VPS33A, VPS33B, VWA3B, WDR46, WHAMM, WRAP73, XPNPEP3, XPO5, XPR1, XRCC4, YKT6, YPEL5, YWHAE, ZBTB44, ZFP28, ZFPL1, ZNF12, ZNF280D, ZNF451, ZNF579

Column: mmc28.xlsx-Sheet1-Unnamed_9
Caption: to those predicted by mirDB we identified 100 protein targets in common (Figure S6, **Table S27**)  Table S27. List of proteins significantly altered in abundance in response to miR-542-3p mimic and/or inhibitor, miRDB predicted targets of miR-542-3p, related to Figure 13Final column lists genes common to altered proteins in miR-542-3p mimic and/or inhibitor and a miRDB predicted target (p<0.05), n = 3
Genes (100): ABR, ANKRD27, AP3D1, AQR, ARFGEF1, ARHGAP5, ARPC1A, ASXL1, ATXN7L3B, BIRC5, BRD3, C6orf120, CA13, CACUL1, CAPRIN1, CCDC43, CCNT1, CDC42BPA, CDC5L, CMPK1, COA7, COQ9, CTCF, DCUN1D1, DDR1, DHCR24, DOCK7, DOCK9, ERMP1, ERO1A, FAF1, FBXO9, FOXK1, FYCO1, GPX8, GTF2E1, HUS1, HYCC2, ILK, KMT2E, KPNA3, LACTB, LANCL1, LMAN2L, LMNB2, MAP1B, MFN2, MINPP1, MKNK1, MON2, MORC3, MPRIP, MRTFB, MSN, NAMPT, NOP2, NOVA1, OTUB1, PAPSS2, PDIA6, PFKM, PHC3, PIK3R1, PLEKHA1, PNMA8A, PNPO, PRKAB1, PRKAR2A, PRKAR2B, PUM2, RAB13, RAB18, RAB27B, RAD18, RALGAPB, RBM7, RNF114, RPS23, RPS6KA4, RSBN1, RTCA, SH3KBP1, SLC12A2, SLC27A1, SNTB2, SRGAP2, SUN2, TBL1XR1, TMEM65, TPM1, TRNT1, UBE2E1, UBE2G1, UCK2, VAPB, VMA22, VPS26A, WDR33, WDR82, ZNF618
